Paper: PMC7533298
Gene lists read by software from the paper's tables and supplementary files (Rummagene). Names were converted to human gene symbols, whatever the organism studied; row order is not kept.

Column: main.nxml--A
Caption: regions that have changed in tumor cell line were summarized as the following example (**Table 3**)  Genes and important distribution regions of histone modification signals that related to HCC. (A) is the oncogenes, (B) is the tumor suppressor genesGENE (ONCO)DISTRIBUTIONMYD88MYCARHGAP5PLCG1MDM2METETV4HLFERBB3MAP2K1MALT1CCND1CHD4
Genes (13): ARHGAP5 CCND1 CHD4 ERBB3 ETV4 HLF MALT1 MAP2K1 MDM2 MET MYC MYD88 PLCG1

Column: mmc1.docx-3-GENE
Caption: Supplementary data 1
Genes (34): ARHGAP5 BTG1 CBFA2T3 CCND1 CDH1 CDX2 CHD4 CREB3L1 DNM2 ELF3 ERBB3 ETV4 HLF ID3 KLF6 MALT1 MAP2K1 MAPK1 MDM2 MET MYC MYD88 P2RY8 PER1 PLCG1 POU2AF1 PPP2R1A ROBO2 SDHAF2 SDHC SDHD TNFAIP3 WWTR1 XPO1
